Paper: PMC5811030
Gene lists read by software from the paper's tables and supplementary files (Rummagene). Names were converted to human gene symbols, whatever the organism studied; row order is not kept.

Column: pone.0192673.s002.xls-liver_cis_eQTLS_FDR0_05-gene
Caption: ATP13A3, LSG1, BUB3, ACADSB and GSTA4 (Table 1). Full results table are available in **S2 File**  Spreadsheet of single-tissue the filtered eQTLs of liver and testis.Result table obtained from analysis of eQTLs with significant (FDR < 0.05) association with the summarised estimated breeding values of skatole and human nose scores.(XLS)  Click here for additional data file
Genes (113): CCDC30 CYP4A22 CTSL CYRIA P3H2 SYTL3 ATP13A3 KLHDC4 NAALADL1 CRYL1 ATP5MF-PTCD1 ZNF662 HTRA1 ZNF185 DMAC1 ASTN2 GABBR1 AMOTL1 ZKSCAN4 MAPT SERPINA3 BUB3 LSG1 GRM1 ANK1 GSTO1 CAST KALRN CPXM2 RIMKLA PCLO TRPC7 FOXRED2 CD207 GOLM1 SNX30 HLA-G LRFN2 MCHR2 BAIAP2 COL13A1 EPHA3 C1orf21 DDHD2 EIF3D NEB LYPD6B EEF1AKMT2 LRP11 DENND2B FNDC4 TEN1 INTS2 CWC15 ZWILCH HEG1 TNC MAP3K20 ARMC7 UROS AOC2 SFRP1 GSTA4 CCDC170 NWD2 AP5Z1 GASK1A OPA1 PAQR7 NUP43 APBB2 TMEM41B LATS1 TLR1 FBP2 CIMIP4 PGBD1 BBOX1 ESR1 STX17 PON3 BCAS1 CPT2 TERF2 BCKDHA MTIF2 CILK1 NPTX1 FCRL6 CLDN4 CARHSP1 ITGB4 DIAPH2 STEAP4 TIPIN PRMT9 NUDT22 HEXD RCC1L IGSF23 CYP2R1 RNF14 ACADSB SCMH1 CYBC1 CYP4F11 EXTL3 TEPSIN TMEM242 PLCD1 RCHY1 GTF2I CES1

Column: pone.0192673.s005.xls-Gene-Trait-cyto-gene
Caption: ENSSSCG00000029252 and ENSSSCG00000011817. Full results table from QTL trait enrichment test is available in **S5 File**  QTL traits enriched by the filtered multi-tissue eQTLs.Result table obtained from enrichment test with using filtered cis-acting eQTLs on known QTL traits from Animal Genome PigQTLdb. The test revealed QTL traits which were significantly (FDR < 0.05) overlapped by the eQTLs and the genes associated with the eQTLs that overlapped the QTL traits.(XLS)  Click here for additional data file
Genes (61): OPA1 ATP13A3 TMEM242 EXTL3 NEB UROS ESR1 RNF14 LSG1 NAALADL1 TIPIN GTF2I ACADSB FNDC4 GSTO1 ARMC7 GOLM1 AOC2 LATS1 CLDN4 NUP43 SFRP1 TRPC7 CCDC170 CTSL ZNF662 ITGB4 RCC1L GASK1A TNC SNX30 MTIF2 FBP2 NPTX1 DDHD2 TEPSIN MAP3K20 INTS2 KALRN HTRA1 PLCD1 MAPT BUB3 BBOX1 ZWILCH BAIAP2 ASTN2 CAST EPHA3 ANK1 CYRIA P3H2 NUDT22 GRM1 HEXD SYTL3 LRP11 TEN1 DMAC1 CARHSP1 AP5Z1

Column: pone.0192673.s006.xls-Best_eQTLs_candidates_EBVs_FINAL-gene
Caption: gene-based selection (Table 6). Full results table of the candidate eQTLs are available in **S6 File**  Spreadsheet of the candidate eQTLs.The candidate eQTLs were defined as filtered cis-acting eQTLs which enriched known boar taint QTL traits from the PigQTLdb. The candidate eQTLs could be useful in future development of biomarkers for gene-based selection schemes of pigs with lowered boar taint. The spreadsheet includes rs codes for SNPs, gene names and the genotypes associated with lowest values of summarised estimated breeding values for skatole and human nose scores.(XLS)  Click here for additional data file
Genes (13): NAALADL1 PLCD1 TEN1 INTS2 ARMC7 BBOX1 BAIAP2 MAPT ATP13A3 EPHA3 AOC2 HEXD KALRN

Column: pone.0192673.s004.xls-multitissue_eQTLs_final_FDR0_05liver-gene
Caption: ZNF185, DMAC1, ENSSSCG00000025800, KLHDC4 and CES1 (Table 3). Full results table are available in **S4 File**  Spreadsheet of the filtered multi-tissue eQTLs.Result table obtained from analysis of multi-tissue eQTLs with significant (FDR < 0.05) association with the summarised estimated breeding values of skatole and human nose scores.(XLS)  Click here for additional data file
Genes (9): NEB UROS CES1 ARMC7 TMEM41B KLHDC4 ZNF185 DMAC1 SYTL3
